Paper: PMC7048313 (part 2 of 4)
Gene lists read by software from the paper's tables and supplementary files (Rummagene). Names were converted to human gene symbols, whatever the organism studied; row order is not kept.

Column: pcbi.1007652.s003.xlsx-Communities2017_HUGO-TNNI3
Caption: Table containing computed PageRanks of Wikipedia protein pages within the reduced network, definitions of hidden protein connection communities.(XLSX)  Click here for additional data file
Genes (287): CTSA, CTSD, CTSC, MYOM2, SFTPA1, PTH, MED12, RUNX1, C5AR2, HLTF, RAPGEF4, ARAF, HIKESHI, GLDC, FABP5, KLC2, PRG2, BCL11B, IRF9, TG, COPS3, LACRT, EIF3G, CRTAP, SRPK1, DMC1, ITIH2, ATP7A, HSPB2, PCSK1, CDKN2B, GNAI3, ADRA1B, RCL1, HOMER2, CDK2, CLDN3, NFE2L3, SMYD3, SORT1, LYNX1, AXIN2, NFKB1, LDLR, PCNA, CTBP2, SNTB1, HBA2, APC, CENPA, BLOC1S1, GFI1, FLT4, CCNA2, IRAK2, PRC1, UBA5, RAB7A, MMP14, BMP4, SPG7, PRDX3, OFD1, MAGI2, CYP1A2, ADAM9, BIRC7, EIF4A1, RXRA, GRPR, STARD10, CHRM4, PTK7, RBL1, C1QL1, RRAD, RGS17, VIPR2, PIP, CSNK2A2, IL23R, TRPM2, TBX22, DMBT1, OXTR, ENG, SCN5A, MYF6, POLE3, PTPRN, MLPH, PKN3, DLX1, CTTN, KCNMB1, RASD1, NOX1, CRHR1, MICAL1, TAC3, MT2A, ANK1, ACACB, RGS6, LIG4, SCNN1B, BLMH, MEF2C, BIN1, OSMR, HEY2, CYP4F2, COL7A1, STUB1, CRIP2, CDC7, DDX20, MMAA, TRIM32, RP9, ERGIC3, SCN2A, ALX1, VCAM1, RALA, FIS1, EXOC8, CNR2, SLC1A1, PPP1R3C, SOCS2, LMTK2, GRIP1, ADH6, NF2, LIN7B, MED1, PCM1, CRP, CDR2, DOK2, PINX1, BMPR1A, MAX, NPY2R, CANX, PSMC2, CTSB, BLK, FGF18, PTCH1, ARF1, SNURF, AICDA, SAP130, PPP2R3A, HNRNPAB, ARHGAP32, DMPK, SIGMAR1, COPG1, PNKP, EPB42, PRNP, SLC51A, LDLRAP1, TSG101, JAK3, MAPT, SIRT3, APOC3, ABCD2, CUBN, ELK4, SMUG1, SLC2A1, MATK, RAB11FIP2, TRADD, PRKAR1A, EIF2B2, CXCR1, NXF1, RND1, MAPRE1, CDON, CCN4, RSPO1, QDPR, STAT2, FN1, F11R, ZFYVE9, ENO1, IBSP, PARN, AGRP, DDB1, GIT1, FOXO4, ILF3, PRKCQ, C3, RPA1, ATF4, BIRC6, POLR2L, TNFSF10, BCLAF1, OGT, FBLN5, MSRB1, CYGB, EXOSC8, PBRM1, MAP3K12, CRADD, ARHGEF25, LEF1, IL6, CDC20, WASF1, ACKR5, FLOT1, STXBP1, SUV39H1, SLC11A2, THBS1, IKBKG, MOG, FANCB, KLRK1, SRSF3, S100A9, GTF2H1, ZNF148, FUBP1, GOLGA2, SMAD9, POP1, ACP2, XPA, MAPK8, CRTC2, UNC13D, CKB, PADI3, QRFPR, PTBP2, NANOG, NFASC, VPS35, SLC27A5, VAPA, MUS81, MDK, SLCO1B3, BRS3, EVPL, RHAG, NR2F6, SP4, ENPP1, RBBP4, CA2, NHERF2, SKP1, KRT4, PALM, DES, STX8, CSRP3, AGTR2, NBPF10, INPP4B, DRD3, DUX4, SOX18, APP, FZD7, CIZ1, MECP2, RANBP2, CENPF, BMAL1, RAPSN, TGFBR3

Column: pcbi.1007652.s003.xlsx-Communities2017_HUGO-TRPC1
Caption: Table containing computed PageRanks of Wikipedia protein pages within the reduced network, definitions of hidden protein connection communities.(XLSX)  Click here for additional data file
Genes (287): KIFAP3, FGFR3, RND2, CDKN3, ACVR2B, CYP3A4, KRT8, NEB, USP33, ACP3, SOCS3, PEX16, FMR1, UPF2, PPP1R12B, SNX9, SP1, POMC, ADH1C, AGRN, FLNA, COL17A1, TFAM, GNB5, CDK5, BGLAP, BLOC1S5, MCM3, CFH, GCSH, FBXW7, DYNLT3, PAH, SLC5A5, ARSA, ACD, CHRM1, ALOX5AP, CCN1, SEC23A, COASY, PLXNB3, NCOA1, SST, VAC14, SKAP1, CHL1, ZP4, GOPC, PNP, GDNF, ARF3, MYF5, SMARCA5, DNTT, CDS1, ALDH16A1, CHD4, AVPR1A, DDB2, TAF15, GRK2, MICA, CACNA1C, MMADHC, NEDD8, PICK1, ERBB2, CLASP1, CBX3, MED23, MDM2, CNR1, GPHN, DOT1L, LPL, VIP, RAF1, SH2B1, TBP, ENPP2, TUFT1, MOB4, ETS2, SMAD4, SHH, MEF2B, CSPG5, KISS1, HCN4, NR1H2, SLC39A7, SEC63, EIF4G1, REC8, CASK, C5, DTNA, RAD51, HSPB6, PADI1, PFN2, EPB41, MEX3D, BCL2L14, ADRA1D, ATF1, CTSL, EXOC7, GAST, FZD3, TF, TIMP1, ACHE, SLC1A4, CDK7, NTS, SCN3A, DLL1, VEGFC, MAP2K2, SOST, H3C14, PI3, PTK2, RELB, STARD13, KCND2, SIRT1, CAVIN1, CAT, ALOX5, PRKAB2, HTR1A, SOX2, AGT, MYD88, NFE2L1, APLP2, MYO5A, RNF31, COL3A1, TGFB3, RACGAP1, CDK4, LGALS1, NGF, GTF2B, PREX1, BTG4, ERGIC2, KLF5, MYC, POLD3, MSX1, CKM, CCN2, EGFR, BUB1B, RB1, PSMC3, HDAC1, TBX5, STX3, NCOA4, PDE4D, POU5F1, UTP6, SUFU, PTPRZ1, BRD7, S100A13, EPO, BCL2L12, BMP5, SLC34A3, MSRA, RALB, AMACR, TFEB, CARD14, VPS28, IHH, PMP22, GATA2, SRSF6, PIAS2, MBP, NCAM1, NEU4, EGR1, MYLIP, SDC4, HBB, DICER1, PDE6G, CLCN7, HGS, GCG, ATP6AP2, ADM, ALAS2, SERPINH1, TAP1, U2AF2, ARHGAP26, SPP1, RHCE, CDH3, DCP2, SLC4A1, SNCB, ATOH1, AFP, KPNB1, IFNGR2, JUNB, SERPINF1, FOXH1, MYL2, PRTN3, RAPGEF1, EXOSC4, APOBEC1, XRCC6, DYSF, UBE2K, FADD, EIF3L, SLC5A1, NOX5, FBXO32, SPRED3, CLOCK, PRL, NFATC2, CYP21A2, PYY, ESR2, PMEL, IRF4, AKAP11, NTHL1, ADAMTS1, RUNX1T1, TRAF5, EPOR, CAMK1, DVL2, NOG, CFL1, SUMO1, SFTPD, PALB2, PDPK1, TRPM5, UTRN, KCNJ3, CARF, KDELR1, GRB2, CTCFL, RAP1A, AHSG, SCNN1A, CSF2RA, GFAP, SNRPN, GJB2, CYFIP1, NPTX2, EIF2S3, CSF1R, CRH, DNAJC6, ITGA4, GAPVD1, CEP135, ERCC5, POLR2F, SNRNP70, NAE1, STAT5B, IFT81, TCN1, SMARCD2, FABP7

Column: pcbi.1007652.s003.xlsx-Communities2017_HUGO-HAX1
Caption: Table containing computed PageRanks of Wikipedia protein pages within the reduced network, definitions of hidden protein connection communities.(XLSX)  Click here for additional data file
Genes (285): ESR1, HPSE, SOCS1, SP3, STX11, PTGES3, SRRM1, CSNK2A1, CKMT1B, JAM3, FREM2, MEF2A, CDC73, SETD2, ERCC1, GDF6, CYP1B1, KRT20, FOSB, CAV3, SLPI, LYPD1, BRD4, SULF1, SIN3A, LIF, RAD18, RBBP5, PDGFC, NOD1, PCSK7, ADH1A, SNAI2, VCL, RNF135, RHBG, KLC3, ETV4, NPTXR, RAD51C, FBLN1, SUOX, ADRB2, FXR2, FABP3, CUL1, AVP, SPRED1, KCNMB3, EEA1, MC4R, ADCYAP1, SOX4, ELOB, TCF12, DTNBP1, XPO1, MYCN, PSMC5, CHD2, IL9, NCKAP1, MASP1, FOXG1, EIF3C, HNRNPD, CDKN2D, RUNX3, SH2B3, CACNA2D2, GAS6, GPNMB, RAB5A, PRKN, NPS, WNK4, CASP3, CD74, MSH5, SLC40A1, JAG2, SSX2IP, ATG101, ABCB1, ALDOB, CXCR2, CRY1, IRAK4, NGFR, TXN, EXOC3, PRKAR2A, ACAN, SEC24C, POLD2, SNX27, PACSIN2, TNKS2, IL5RA, GPR55, CYFIP2, PCBD1, PTPRA, USF2, SIRT4, STK24, NOS3, TIMP4, PPP2R5D, DLD, BNIP2, GNAO1, RELA, NEBL, CLK1, ESPL1, ATG5, AKT3, UBE2V2, NLGN1, PEX12, APOBEC3D, EIF2B1, UBA3, TRPS1, IGSF1, HAND2, PPP1R14B, GPX4, DDX17, SPI1, SGCB, TPM2, JAM2, ACVR2A, SYN2, S100A10, SH3GLB2, NPY1R, HBD, SFRP4, ACP1, SYP, NFATC4, HLA-E, RRP9, HGF, HDAC8, SELPLG, EXOSC6, HMGB1, AGO2, IL32, ATP6V1C1, ABCB5, GRP, NDC80, KCNJ9, CBX1, RGS14, NCSTN, MAGI1, IRF2, AIMP1, MPLKIP, POLR2H, PLCB3, ANK3, NEU1, PDE4B, BCAR3, ATR, CCNE1, TLR2, HTR1B, TECTA, GNL3, ZNF350, SATB1, TGS1, FGF2, PRKAG2, SPTBN5, CHRM5, VEGFB, ALB, MUC1, MTA1, MMP17, CDC42, AFTPH, CBY1, MCM10, EHMT2, COPA, LTC4S, F11, HCN1, GPR84, MOXD1, APOE, GBX2, CRBN, SH2D3A, KRAS, MAFF, PRKG1, ALAS1, NCEH1, TGFA, SLC27A2, DVL1, DYNC1H1, CCNO, KIF23, KRT12, LAMA2, GNRH1, CASP8, DNM1, IL21R, SPON1, RAD52, TAF1, MYOG, WNT7A, TRAF2, EZR, COPS2, PEX11B, PLXNB1, PML, TRPM8, BRIP1, STARD7, ACTL6A, MIEF1, CALCR, CYBB, SMAD3, NTF4, LTF, ARFRP1, ATF5, AP4E1, ADAM19, DOK1, SCN4A, EIF4G3, CRELD1, SNCA, AMELY, SPHK1, CCN5, PLK4, CELA3B, SLC1A2, STX4, NES, CDK2AP1, XRCC2, GH1, TAF11, WIPF1, POU2F1, GLI3, PIK3R3, ALG13, GSN, VEGFD, OCA2, CLIP1, ITGB4, NR1H4, YWHAB, CDKN2A, STRAP, SH2B2, MMAB, GJD2, CBL, ULBP3, SPINK5, RGS7, POLB

Column: pcbi.1007652.s003.xlsx-Communities2017_HUGO-PKD2L1
Caption: Table containing computed PageRanks of Wikipedia protein pages within the reduced network, definitions of hidden protein connection communities.(XLSX)  Click here for additional data file
Genes (288): NPY, MYBPC3, MFF, GATA3, MYCL, HDAC2, BTK, VCAN, STRN3, NRXN1, BDNF, MASP2, ARID1A, TBC1D4, ENKUR, CRMP1, RHD, FANCL, CACNG2, CNTN1, SFRP1, RMND5B, SAE1, IMMT, U2AF1, RBFOX1, TRA2B, APOB, PTPRD, PCSK6, CKMT2, LRSAM1, ECT2, VPS36, FABP1, RUFY1, MLH1, ZFP36L1, SGCZ, TRAF3, RAD1, IRS1, USF1, GTF2F1, AKT2, CYP1A1, CAV2, B2M, SCNN1G, FOSL2, ITGB6, FOS, CBX5, RNPS1, IRAK1, MSR1, CISH, CEP97, ABCD1, UBE2D1, NCF4, GHSR, CELA2B, SPRED2, PLCG1, BRAF, GRK3, AMN, ACTN2, CCK, RPTOR, TNKS, SYNGAP1, OTX2, F10, CYSLTR2, NTSR1, BAZ1B, VAMP2, CIP2A, FGFR1, TSHR, NFX1, POLM, SP7, CHAF1B, EXOSC1, BRD2, ANGPTL3, IRS4, ARF5, GPR18, BTN1A1, BACE1, ABI2, S100P, EIF2A, IL5, USO1, STXBP5, NELFE, EWSR1, CIITA, GJA1, THPO, ITGAX, PIAS1, FLNB, SFTPA2, GNAS, BCR, IGFBP3, NEU3, DROSHA, POU3F2, EIF4E2, CCR3, TRPV5, ERP29, SLC51B, EXOC5, SSRP1, HSPB8, FYN, SELL, GRIA4, RAB27A, UTP14A, DLL3, CHRM3, TNK2, DLC1, JPH2, NCOA3, NFE2L2, ARSB, NEFM, NPSR1, CXCL1, SMO, GH2, ZEB2, GNAI2, SF1, AP3B1, GP1BA, ALDOC, WNT4, MLC1, PER1, PGR, KLF6, TIMP2, GSR, BCL3, FBLN2, PTTG1IP, AP4B1, ACP5, APPL1, PSMC1, BMP15, ADORA1, CLCNKB, PPP1R1B, UNC13B, ETS1, SCN1A, CTSG, TECTB, GLI2, KCNQ1, RBBP7, MEF2D, NCF1, HTR5A, APCS, CFC1B, ANGPTL4, HBE1, VIPR1, MKI67, SDCCAG8, APOBEC4, ELK1, CASP9, TERF1, HIF1AN, UBE3A, ESRRG, ADH5, PEX19, SYTL2, GTF2H5, CLCF1, RBX1, UTS2R, ARRB1, MCM5, GSC, HNRNPA0, CHI3L1, SIRT2, PDPN, CAPN3, CDKN2C, PLXNB2, ATG16L1, DST, NHERF1, WDR5, CENPE, LMAN1, SNCG, ERCC4, ANKRD17, AMPH, SMN1, KLK7, KPNA1, APBB1, SIM2, TEC, FOXA3, LGI1, PIK3R5, SOS1, AKAP12, AQP5, TBX21, HCN2, SYVN1, E4F1, ATRX, IL2RB, MSTN, AMT, GSK3B, FRAS1, SUMO3, LPAR2, RAMP1, IRF3, MSRB2, ITGB2, BCL2L10, DBH, NCOR2, ADAM15, PIKFYVE, COPS4, CALR, STAT5A, OCLN, MYOD1, SYN1, MMUT, RGS9, CUL4A, OSM, XRCC3, MOCOS, CYP20A1, UPF1, PIGA, DLG3, SOX6, ATP6V1D, ACE, PRLHR, SDC1, PPP1R12A, SPTBN1, TGFBR1, CDK1, UCN, ELN, FTH1, CD47, NPHS1, RMI1, KDELR3, KRT18, BCL9, FTO, CKAP5, LETM1, TP53BP1

Column: pcbi.1007652.s003.xlsx-Communities2017_HUGO-Unnamed_6
Caption: Table containing computed PageRanks of Wikipedia protein pages within the reduced network, definitions of hidden protein connection communities.(XLSX)  Click here for additional data file
Genes (229): FIG4, KLF4, SPEN, NEDD9, CDKL5, ORC4, ARHGEF4, ADH7, PPL, SEC62, RAB14, YWHAH, FABP6, MYO5B, JPT1, PLXNA4, GPC2, ALG14, CROCC, TAF4, NOX4, KRT7, MBL2, PLCB1, RUNX2, APOBEC3B, CCL2, SOCS7, DLG1, POLR2G, ARID1B, MEP1A, KCTD7, SMAD2, SLC22A6, RASA1, CAND1, EXOC4, AURKB, IL6ST, EIF2B5, APOC1, TP53INP1, NEIL1, PRKCI, ITGAM, GP1BB, ENAM, COPS5, DNM1L, CHAF1A, MRPL28, HSPA1A, RAD17, SRSF9, FKTN, PCBP2, POT1, DACH1, RHO, FTL, MBD3, TRAF1, ATG12, SELE, POU4F1, FGA, SSTR2, HTR4, TCF3, ADAM28, PCBP1, MCM2, DLX5, NLRP6, HAPLN2, DVL3, TRPC3, CDH15, CUL4B, PAX2, PSEN1, CCNB2, MC2R, AREG, GDF1, STRN, ENAH, FHL2, FGFR2, CLCNKA, NPY5R, NEDD4, EXO1, UBE2O, SUPT16H, FBL, GABRB3, UNC5A, ARTN, TH, LGALS8, GATA1, KIF5B, NPPA, NCOA2, CD44, PPP2R5E, RASGRP1, AKAP1, JAG1, CMKLR2, ALK, HPS6, SPOP, JAK2, SCG5, ADD2, RFC1, RASSF5, DUOX1, CTBP1, SUMO2, MMACHC, PTX3, KCNQ4, S1PR3, IL11, PCSK5, DMD, KIRREL3, RPGRIP1, PEX1, IRF1, PRKCB, MME, CHD1L, FBXO5, SRF, SH3BP1, PTPRE, COLQ, PSMC4, HPRT1, BAG3, KLF9, NOS1AP, RYR2, PLCB2, NCAN, IL15, GRID1, KLF2, S100B, ERCC8, RAMP2, FZD4, UPF3B, STARD4, SLC17A5, SNX1, CLINT1, KCNJ5, JDP2, FER, TBR1, SRSF2, NRAS, CEBPD, ABCC2, EIF3H, ACTN1, RHCG, MMP2, STXBP3, TJP1, HNRNPC, TNNT1, TNPO1, SIRPA, SLC26A5, FANCD2, CLDN1, PER3, DAXX, FOXP2, DDIT3, CYSLTR1, RUNDC3A, GJB1, GNA13, UCHL3, RAD23B, ARFGEF2, STX16, PNPLA6, GEMIN6, FGF4, MID1, SDC2, IL18R1, SP2, SLC4A8, UBE2I, SOX11, SIRT5, MAF, PPP1R14C, HIF1A, PRPH, KLK6, NR5A1, MPZ, EXOSC7, AQP3, CTNNB1, VPS25, RGS4, MDC1, GCK, CELA3A, EIF4EBP3, NKX2-1, NME1, TRPV2, PPP1R8, PIK3CG, CERT1, PTF1A

Column: pcbi.1007652.s003.xlsx-Communities2017_HUGO-Unnamed_7
Caption: Table containing computed PageRanks of Wikipedia protein pages within the reduced network, definitions of hidden protein connection communities.(XLSX)  Click here for additional data file
Genes (197): CDT1, CUL5, CRYAA, IL26, CSNK1A1, NPY4R, CELA2A, COTL1, PPP1R3A, PTH2R, OSR1, SNX2, KLRB1, RBM8A, CCKAR, COPS6, HTRA2, UPF3A, MPO, NPR3, NEUROD1, WWP2, ADAM17, GATA4, TNC, VAMP3, TRPV1, CEP170, AURKA, POU4F2, CD59, POLR2B, RAB23, CYBA, MDM4, CDH4, RDX, TGIF1, PXN, VASP, F2, RSPO3, AKAP8, PLCE1, CALCRL, BAIAP3, CGN, EGR2, TUBGCP4, PTPRJ, SYN3, ADH4, SRSF11, SH3GL2, LBP, STARD5, MAML1, LPAR1, PRMT1, CEBPA, IRF6, MMP7, CASP1, HDAC7, DNMT3B, ACTN4, NCOR1, ZNF165, ERCC3, MYH9, NOP2, HES1, KISS1R, CCNG1, GLB1, UXT, MC3R, RNF24, ERBB4, KRT1, SLC30A1, ORM1, HBG2, CCL3, KLF11, MCM4, PPP2CA, PSMD4, ATP6V1B2, DNAJB6, ITGB7, OTUB1, TMEM229B, LRRC7, MAP1LC3A, CLIC6, PFKFB4, TBX2, IGFBP2, GEMIN8, RAP1GAP, ACTB, VEGFA, EIF2AK2, FOXA2, HSP90AA1, FRS2, RET, ANAPC7, EPHA2, GNA12, NXT1, FZD6, PCSK4, POLE2, KCNH2, PKN1, HP, S100A6, HPS4, RGS2, PPP1R15A, CLDN5, UTP18, SPTBN4, CSF1, EIF3E, MTA2, PLEC, AMBP, APOBEC3H, DLX6, RASGRF1, ZFYVE16, RGS12, PEX26, BMPR1B, KCNJ11, HTR1D, MTMR2, KIF3A, FOXO1, MMP3, MYCBP2, ETV6, FLNC, AQP6, PSIP1, ERN1, TNR, HLA-A, CHMP3, ATN1, CD55, HIF3A, DAAM1, IL2RG, FES, PLXNA1, KLK5, HESX1, DAZAP1, DTNB, SMARCA2, SLC26A4, MGMT, BCAR1, ERBIN, CIT, UBE2L3, DLG2, ELOC, EPS8, BRCA1, KHDRBS1, PAX1, HNRNPL, SLC19A2, SOX12, APOA1, ARL1, PIK3R2, IL3, AP4M1, MIB1, EXOSC5, SLX4, CCR1, KDELR2, GDF3, CYP2A6, TINF2, EPAS1, BLM, POLL, STRIP1, FAM20A

Column: pcbi.1007652.s003.xlsx-Communities2017_HUGO-Unnamed_8
Caption: Table containing computed PageRanks of Wikipedia protein pages within the reduced network, definitions of hidden protein connection communities.(XLSX)  Click here for additional data file
Genes (163): EZH2, PC, CDC6, LOX, SRPK2, SFPQ, MAP2K1, USP8, MARCKSL1, PPP2R1A, REV1, TBXT, AP2B1, KCNE1, ADH1B, FOXK2, NSF, GPSM2, F8, NPPC, CCKBR, HSD17B4, KLF15, SNX17, HNRNPR, IRF7, GAB1, AXIN1, ARL3, PTPRS, CPA3, SEMA3A, RAB3A, FANCG, SH3GL3, CELA1, TRPC5, C1D, NOX3, MCM6, UBE2B, CLDN6, HBG1, LRP6, MAP4K1, TWIST2, FXR1, PAM, CBFB, HLA-B, IGFBP4, TNPO2, CUL2, SEC23B, RASSF9, WWP1, GNAQ, EIF2S1, TCAP, SPTA1, EDN1, RAB9A, CFB, KIF1B, NLRP3, DLG5, TRPV6, PER2, FGF10, SNAP23, CETP, CTSS, SERTAD1, HSPA5, YY1, KITLG, KCNJ1, UTP15, CCT2, SQSTM1, TRDN, ZYX, PGM1, LDB3, GC, APOBEC3F, DUOX2, CAMK4, CLEC2D, MMP9, BACH1, ARL6IP4, MSN, ADAMTS4, SCTR, CHD3, NR1I3, SOX13, DNMT1, ITPKB, RIPK2, PAX3, SMAD5, GTF2H4, LPAR3, SS18, HTR2C, TRRAP, IL2RA, CYP2D6, MLH3, GDF5, RAC1, BCAN, PIGT, IL6R, POLR2K, CHEK1, DCX, ATP2A1, SCP2, SGCG, POLR3C, KRT3, PCSK2, S100A7A, DEK, MMP10, ADRM1, COPS7B, COIL, CLCN3, SPRY4, BMX, HOMER1, MED4, GNAZ, SRSF4, IL1R1, MSH6, EIF6, PLA2G4A, AQP1, ATF6B, PTH1R, NEUROD2, PNPLA3, TCERG1, GFRA3, CCL4, FLI1, INPP5D, EIF4B, CASR, CTTNBP2NL, PRCP, PTK6, BUB1, GLRB, ADAM22, AMELX, AKAP9, RNF14

Column: pcbi.1007652.s003.xlsx-Communities2017_HUGO-Unnamed_9
Caption: Table containing computed PageRanks of Wikipedia protein pages within the reduced network, definitions of hidden protein connection communities.(XLSX)  Click here for additional data file
Genes (134): UBE2N, HOMER3, PCK1, RECK, KHDRBS3, ORC5, CREB3, NPR1, NOD2, SS18L1, NACA, IFNAR2, JUP, COL1A1, TTN, CTCF, HLA-DRB1, KRT6A, CEP68, LIPC, ORC1, IL27RA, KCNE2, GJA8, GPAT3, GEMIN7, SH3KBP1, F7, HNRNPA2B1, HPS5, RYR3, ALOX12, HSPA9, KCNJ16, HCFC1, CDC5L, ARRB2, RASA3, RIPK1, SNW1, IL9R, CRAT, IL1RN, TAOK2, CLEC1B, S100A7, PES1, PLD2, RANBP1, LILRA3, PTPRR, TRIM5, ADRB3, AKR1C3, SEMA4C, CLIC1, PPP2R3B, COPS8, RAMP3, SGCA, GTF2F2, HTR6, EPHB3, TRPV4, PAX7, SNX4, CAMKK2, PON1, DOCK3, MAGOH, ADAMTS2, E2F1, PRF1, SLC12A5, EMC9, FGF7, PEG3, FOXN1, ARF6, KERA, POLR2A, SPDEF, AKAP10, GABARAPL2, PSMD2, FRK, RARA, KLK14, DCN, SPTBN2, ACE2, GFRA2, IRF8, SOX21, SH3GLB1, PTBP1, HSPE1, HBA1, ATP6V0A4, CCT6A, CPE, PEX3, SMAD1, MTRR, RGS16, EIF1AX, C2, VAMP4, TGFB1, MPL, KIF5A, EIF3F, MNAT1, MAD2L1, ABL1, MMP11, ERCC2, CTTNBP2, CLDN7, FANCF, IGFBP7, DOC2A, GNAI1, PSEN2, MSH2, FILIP1, TOP3A, SLC14A2, ADAM12, NCOA6, FAP, ELANE, TRPC6, TUBGCP5

Column: pcbi.1007652.s003.xlsx-Communities2017_HUGO-Unnamed_10
Caption: Table containing computed PageRanks of Wikipedia protein pages within the reduced network, definitions of hidden protein connection communities.(XLSX)  Click here for additional data file
Genes (117): PEX10, PTPA, HTR7, CYCS, STAT1, KCNJ4, GUCY1B1, RCC1, PFKFB2, PEBP1, RUVBL2, IL1RAP, TNRC6B, CDH5, TWIST1, SOX3, GRAP, ERC2, F9, EIF3B, BUB3, FOXK1, BMAL2, EIF2S2, TOP1, PDCD10, TRPC4, NTF3, SNTB2, TOPBP1, C6, DERL1, TAF9, NRIP1, RARB, SMN2, MCM7, FASLG, NPHP1, EFEMP1, RBL2, CAMK2B, TRIM23, ADRB1, QKI, GDF2, CREB1, ELK3, STIP1, EDN3, GCGR, KRT14, GTF2H2, USP9X, APLP1, HADHB, CENPB, SMARCC2, FCER1A, ATG7, MMP26, COPS7A, BCHE, KCNH1, BCL11A, TPX2, BRCA2, FURIN, TRPV3, SCARB1, EPS15, CABP1, PLAUR, KLK2, HSD11B2, SMAD6, CACNA1A, SEMA4D, FANCA, HLA-DRA, APOBEC3G, FGF1, RBPJ, IL17RB, NRF1, TFG, IFNAR1, LRP5, PDZK1, VAMP8, CLDN2, ORC3, SNX5, HPS3, TRIM9, UBE2A, SPTAN1, BMP1, CARD11, PAX4, AKAP13, FETUB, PRKCG, OBSCN, NMBR, RAD54L, POLR2E, PRDX4, TAL1, MAP3K2, GHR, S100A11, RHOG, KLF8, FEN1, NOS2, SLC14A1

Column: pcbi.1007652.s003.xlsx-Communities2017_HUGO-Unnamed_11
Caption: Table containing computed PageRanks of Wikipedia protein pages within the reduced network, definitions of hidden protein connection communities.(XLSX)  Click here for additional data file
Genes (98): KCNA1, RIMS2, BCL10, TRPM7, PEX5, CTDP1, RCC2, CAPN1, DSC1, PROC, IL25, INHBB, PPP2CB, RARG, FANCC, ABCA4, VPS29, CDA, MARCKS, GRAP2, PCSK9, SALL4, MEN1, GABARAP, MIP, PFN1, CD82, SERPING1, CFAP91, SOX5, NR3C2, PFKP, VPS4A, FLG, SYT7, TUBGCP6, KCNJ10, PAX5, ATP2B4, TIMP3, RPS6KB1, IL12RB2, HSP90B1, TOLLIP, IFNA2, CDH2, IGF2BP3, RRAS, ETV1, LHCGR, VTI1A, FERMT2, SHC3, HLA-DRB5, ITGB5, HNF1A, FOXM1, CACNB1, UBE2V1, JUN, HEY1, HBQ1, NOTCH3, YPEL3, NUTF2, POLR2C, MYOM1, SMARCE1, AKAP4, CCNA1, NPR2, TRIM29, HTR2B, ABCA1, CDC37, BLOC1S2, MAP3K4, CNKSR2, APOBEC3C, RCOR1, PARP2, NDUFS1, TXNIP, SMURF1, ORC6, CCNH, FBLIM1, PMS2, TMEM59, ARL2, IGFBP5, TNFRSF9, SNTA1, ORC2, WRN, KRT5, DSN1, PLK3

Column: pcbi.1007652.s003.xlsx-Communities2017_HUGO-Unnamed_12
Caption: Table containing computed PageRanks of Wikipedia protein pages within the reduced network, definitions of hidden protein connection communities.(XLSX)  Click here for additional data file
Genes (84): SEMA6A, BRINP1, CLSPN, PFKM, NCOA5, AHSA1, EEF2K, HRAS, FOXP1, KAT2B, EIF4EBP1, CDH1, TPM1, MNX1, IL1R2, OSTM1, LTB, TUBGCP2, PIAS3, TYK2, MMP13, APLNR, ARHGDIB, BPIFA1, TRPM3, CHTF18, KRT10, SYT1, SYK, ATP7B, PALM2AKAP2, EGF, SNAPIN, EHD1, PROS1, MN1, RAC2, HLA-DRB3, BOK, TRIM68, BIRC3, APOC2, QNG1, PRMT5, EIF3K, PAX8, GABPA, CCN6, DNAJC5, KCNA6, MED13, CACNB4, PSME3, ARL4D, POLH, PARP1, UBE2D3, PRDX1, VTI1B, EIF2AK3, PRLH, GSAP, PPP2R1B, AQP2, XPC, DRD2, DLGAP5, DLX3, SOX10, RIMS1, C1R, ALDH2, TGFB2, SMARCC1, ZW10, PARP4, LIN7A, OGG1, NOS1, MAP3K1, CNTF, FANCE, POLR2J, BCL2L11

Column: pcbi.1007652.s003.xlsx-Communities2017_HUGO-Unnamed_13
Caption: Table containing computed PageRanks of Wikipedia protein pages within the reduced network, definitions of hidden protein connection communities.(XLSX)  Click here for additional data file
Genes (71): ABCD3, MRE11, CYP4F11, ACVR1C, FOXO3, CALM1, TRPM1, IGF2R, FANCI, HLA-DQA2, IL10, MAP3K3, APOA2, TCIRG1, GGCX, TUBGCP3, PTHLH, ARL4A, APEX1, LMO2, AKAP6, AVPR1B, STX1B, WNK1, BID, SOX9, KRT80, AP1S1, KCNJ2, CELSR1, RGPD5, UBE2E1, PAX9, ST7, CXCL9, HJV, TESK1, BSCL2, ATF3, BMP2, FGD1, CDH11, TYROBP, GMNN, TRIM28, BSG, KCNA10, CACNB3, ETHE1, CD46, EIF3I, KDR, PPP2R5C, PFKL, RXRB, MCOLN3, EZH1, SYT11, ZWINT, TGFB1I1, TRIP13, STX1A, ACTL6B, BLOC1S4, TNNC1, TDP2, PAXIP1, NELL2, SHB, SPIB, DOCK7

Column: pcbi.1007652.s003.xlsx-Communities2017_HUGO-Unnamed_14
Caption: Table containing computed PageRanks of Wikipedia protein pages within the reduced network, definitions of hidden protein connection communities.(XLSX)  Click here for additional data file
Genes (64): GNRH2, PRDM2, TTR, PPP2R5B, THY1, KNL1, LMX1A, HPN, TRIM24, SNAI1, ATF6, DCTN1, FOXA1, TMEM106B, CLSTN1, BAK1, GDF9, NEDD4L, CACNA2D1, HLA-DQA1, AXL, SORBS1, WRNIP1, SMAD7, MUTYH, CR1, OLR1, TP73, MCOLN2, RAB1A, SMARCD1, KRT83, ANAPC1, IL22, ACTA1, KCNQ5, AKAP3, MAPK10, CALM2, BLOC1S6, ELL, KCNJ6, NELL1, ATP1A1, MALT1, SIN3B, XRCC1, VAV1, CPT1A, DRD5, EIF3A, ARF4, UBE2D2, DCLRE1C, KRIT1, FGF8, RANGAP1, HAMP, M6PR, NR1H3, SNAP29, PEX13, SMURF2, TRIO

Column: pcbi.1007652.s003.xlsx-Communities2017_HUGO-Unnamed_15
Caption: Table containing computed PageRanks of Wikipedia protein pages within the reduced network, definitions of hidden protein connection communities.(XLSX)  Click here for additional data file
Genes (50): ITGA10, ATF2, PPP2R5A, WNT1, CADPS, F2RL3, RXRG, MINK1, SET, EFHC1, PREP, TRIM33, DNM2, KRT81, ING5, MGP, PALLD, OPN4, RAP2A, KIF1C, PTPRM, SYNCRIP, PEX14, NBN, HLA-C, GRK2, XPO5, P2RX7, KCNJ15, BAX, MAP3K10, RUVBL1, DRD1, SLC2A2, STX12, INHBA, CFHR5, DOCK9, KCNQ2, SMARCA4, IKBKB, BMPR2, PCDH11X, IL21, ACTR1A, UBE2M, EIF3J, FOXC2, RAB11FIP1, BTRC

Column: pcbi.1007652.s003.xlsx-Communities2017_HUGO-Unnamed_16
Caption: Table containing computed PageRanks of Wikipedia protein pages within the reduced network, definitions of hidden protein connection communities.(XLSX)  Click here for additional data file
Genes (42): MAP3K8, MAPK9, RRM2B, DRD4, BCL2, RFC2, RAB25, EDNRA, PARD3, PEX6, INHA, RIGI, HNRNPA1, KPNA2, DOCK1, HFE, CPA6, G6PC1, F2RL1, DCTN2, EIF3D, LIN7C, RPH3A, ATF7, ACVR1, CAMK2G, TRIM3, CFI, NEO1, KRT86, PNRC1, F5, PLD1, PCDH11Y, MYOZ1, SMC1A, KCNQ3, RBPMS, CXCL13, STX10, KDSR, NISCH

Column: pcbi.1007652.s003.xlsx-Communities2017_HUGO-Unnamed_17
Caption: Table containing computed PageRanks of Wikipedia protein pages within the reduced network, definitions of hidden protein connection communities.(XLSX)  Click here for additional data file
Genes (41): KCNIP2, EIF4G2, MOS, MYPN, BARD1, PTPRC, KPNA4, CAMK2A, CDK5RAP2, CCT5, VDR, MECOM, CEBPE, COX5B, ADPGK, VCP, SH2D3C, RFC4, RABAC1, UGCG, SMC3, DOCK6, IFIH1, PTPRB, JAK1, GDF11, STX5, GLP2R, KRT13, GPR37, MAP4, MAP3K7, F3, ACAT2, ULBP1, KCNJ12, RGR, TRIM31, HTR2A, CADPS2, C3AR1

Column: pcbi.1007652.s003.xlsx-Communities2017_HUGO-Unnamed_18
Caption: Table containing computed PageRanks of Wikipedia protein pages within the reduced network, definitions of hidden protein connection communities.(XLSX)  Click here for additional data file
Genes (34): RFC5, GDF10, TRIM27, ITK, YKT6, AGTR1, ACVR1B, GLP1R, ACOX1, WNK3, DPEP1, EYA2, DOCK2, HLA-G, KPNA3, SORBS2, KRT85, RAD21, ITGB1, BTG1, FCER2, SPG21, MAPRE2, RAD50, DHX58, F12, GRM2, NR1I2, DYNLL1, KCNE3, ARVCF, CEBPG, MAP3K13, RABEP1

Column: pcbi.1007652.s003.xlsx-Communities2017_HUGO-Unnamed_19
Caption: Table containing computed PageRanks of Wikipedia protein pages within the reduced network, definitions of hidden protein connection communities.(XLSX)  Click here for additional data file
Genes (30): MAPK14, IL4, VWF, NFYC, MAP3K11, AHR, DDX11, RNF8, ULBP2, CEBPB, NDRG2, NLRX1, AGXT, KCND3, KRT16, TRIM63, NEK9, BMP8B, PCLO, CEP152, RPS6KA1, AFG3L2, SCARB2, KLF13, RAC3, TRIP10, MAP7, GRM3, ANKRD1, STX2

Column: pcbi.1007652.s003.xlsx-Communities2017_HUGO-Unnamed_20
Caption: Table containing computed PageRanks of Wikipedia protein pages within the reduced network, definitions of hidden protein connection communities.(XLSX)  Click here for additional data file
Genes (25): BCL2L1, TRIM37, NLRP7, UCHL1, SYTL1, KCNA4, PRKDC, GRM7, CD40LG, MAFB, ADAMTS13, RPS6KA4, CTNND1, STX6, MAP3K5, MAPKAPK2, MAP6, IAPP, KRT17, LHX3, ZNF423, TAPBP, IFITM1, RHOH, CRKL

Column: pcbi.1007652.s003.xlsx-Communities2017_HUGO-Unnamed_21
Caption: Table containing computed PageRanks of Wikipedia protein pages within the reduced network, definitions of hidden protein connection communities.(XLSX)  Click here for additional data file
Genes (20): KRT6C, AIM2, DOCK4, L1CAM, TIAM1, PSTPIP1, APTX, MAP1B, KCNMB4, CD4, RAB11FIP5, SERPIND1, DSG2, MAPK11, RFX6, SYNM, MCL1, CEBPZ, SH3RF1, ERAP1

Column: pcbi.1007652.s003.xlsx-Communities2017_HUGO-Unnamed_22
Caption: Table containing computed PageRanks of Wikipedia protein pages within the reduced network, definitions of hidden protein connection communities.(XLSX)  Click here for additional data file
Genes (20): PLAT, RHOD, GADD45B, JUND, DAB2IP, MAP1A, TRAF6, KRT19, PYCARD, IFI16, PPP1CC, GHRL, CDSN, XRCC5, PIK3R1, RPS6KA3, KCNN2, PRIMA1, SART3, BCL2L2

Column: pcbi.1007652.s003.xlsx-Communities2017_HUGO-Unnamed_23
Caption: Table containing computed PageRanks of Wikipedia protein pages within the reduced network, definitions of hidden protein connection communities.(XLSX)  Click here for additional data file
Genes (17): RNF40, CLTC, AHNAK, NLRP10, PPP1CB, NCK1, BAD, CREM, SERPINF2, LEP, TOP2B, LILRB1, PLCG2, NFKBIE, KCNMA1, MAPK13, GAB2

Column: pcbi.1007652.s003.xlsx-Communities2017_HUGO-Unnamed_24
Caption: Table containing computed PageRanks of Wikipedia protein pages within the reduced network, definitions of hidden protein connection communities.(XLSX)  Click here for additional data file
Genes (17): CD14, SYT2, NLRP1, WASL, PPP1R2, PPARG, NKX3-1, KCNN4, SERPINE2, EGFL7, ZFP36, PAK1, CGNL1, VDAC1, PLK1, PJA1, BATF
